Source: Rummagene, which extracts columns of genes from supplementary tables. Genes are given as human symbols even where the study used another organism, and not in the table's order.

Genes (78): A2M AEBP1 APCS APOA1 ATP1B3 ATP5F1B BGN C1R CD59 CD5L CD81 COL12A1 COL6A1 COL6A2 COL6A3 DCN DHX38 DNAJA1 EDIL3 EIF3C FBN1 FBN2 GNA13 GPC6 H2AC12 HBG1 HSPA8 HSPG2 IGLL1 ITGA3 JCHAIN KRT1 KRT10 KRT2 KRT5 KRT9 LGALS1 LMNA LOXL1 LOXL2 LSAMP LUC7L2 MKI67 MME MMP2 MT1M NPM1 NPTN NRP1 NUCLEOLIN PCOLCE PDE3A PLOD1 PRDX1 PZP RAB23 RPL10 RPL13 RPS18 RPS25 RPS3A RPS6 RPS8 SDC4 SFRP1 SLC2A1 SOD1 SULF2 SVEP1 TGFBI THBS1 THBS2 TNC TPP2 TSNAXIP1 TXN VAT1 ZNF614
Column: biomolecules-12-00575.nxml--Abbreviation
Caption: the control group, 39 proteins were upregulated and 40 proteins were downregulated in Hypo-Exos (**Table 1**)  79 proteins were differentially-expressed between Hypo-Exos and Nor-ExosSVEP1COL12A1DCNSFRP1LOXL1THBS1APCSNPM1RPS6LUC7L2SLC2A1LOXL2SDC4RPS18RPL13COL6A2AEBP1EIF3CRPL10C1RTGFBIFBN1NCLTSNAXIP1RPS3ALMNATHBS2PLOD1MMP2DHX38ATP5BFBN2BGNHIST1H2AHRPS25RPS8COL6A3HSPG2COL6A1KRT2MKI67DNAJA1MMELGALS1JCHAINIGL1APOA1KRT10PZPKRT5NRP1SOD1TNCGPC6TPP2PDE3AKRT1CD59GNA13HBG1MT1MNPTNCD5LRAB23VAT1PCOLCEPRDX1TXNZNF614SULF2LSAMPIGHMKRT9EDIL3A2MATP1B3ITGA3CD81HSPA8

Paper: PMC9029684
